Paper: PMC4628844
Gene lists read by software from the paper's tables and supplementary files (Rummagene). Names were converted to human gene symbols, whatever the organism studied; row order is not kept.

Column: v1.xml-Table_1-GenGene
Genes (5): CD40, CTLA4, FCRL3, FOXP3, TSHR
